Paper: PMC12338372
Source: Rummagene, which extracts columns of genes from supplementary tables. Genes are given as human symbols even where the study used another organism, and not in the table's order.

Column: iovs-66-11-9.nxml-Table_1-Target; iovs-66-11-9.nxml-Table_2-Target
Genes (12): SOAT1 ABCA1 AQP1 NCEH1 TJP1 INSIG2 ATP1A1 LDLR SQLE SREBF2 CDH2 CD36

Column: iovs-66-11-9_s003.xlsx-Sheet1-Gene
Genes (1364): HEXD CD24 HVCN1 FOXC1 TP53I11 IL6R SYNM CDS1 TSHZ3 KCNQ3 RHBDL1 FKBP11 PIAS2 FGF13 C16orf95 ENDOD1 ZBED2 ABCB1 ZIC2 NIM1K FSIP2 C1orf56 SEPTIN3 NANOG ZNF875 ITGA10 CXXC5 GPR137C SYT9 ELOVL4 DLX5 TUBA8 NCALD ANKRD37 KCNG3 SEZ6L2 GPR83 ASPM SCG2 SH3TC1 SYT13 EDN3 LHX4 MYMK AGR2 KCNA2 PEG3 TM4SF18 YPEL2 CLXN AGAP6 ADAMTSL4 KCNQ1 ERCC6L SLC24A2 MSMP PEG10 SCG5 GINS4 OLFM2 GPR65 PWP2 TNFSF9 SCGB2A2 MT1G SNN NADK2 CALHM6 RORB FAM153A TTC9 RBM44 BSN TNS1 CACNG8 TM4SF4 CEL BMP2 MRO C14orf132 PLAAT4 PCDH1 ST8SIA5 TCF19 S100A5 RANBP3L C6orf141 LRIG1 SHANK3 FAM174C COL4A2 SLC6A17 KCNN1 ANLN GPAT2 KLHL24 RHOU MXRA8 ACOT11 SERPINB9 CYTL1 RLN2 B3GALT1 CKMT1B FOXM1 C3orf70 ERP27 MRTFB TDRD15 PLA2R1 APOL3 AVIL PDE6G ARNT2 HSPA6 RASSF6 PPP1R3B FAM43B PRUNE2 TCAF2 HSP90B1 SRGAP3 NRTN VCAM1 ANKRD23 STK35 PITX3 ZNRD2 ABHD15 ADGRB1 PCDH9 LY6K SOD3 PIK3IP1 DACT3 VGLL3 CDK1 BATF2 TYW1B BRIP1 PDZD4 PPP1R27 KRTAP4-8 ARHGAP26 DTL WDR81 FRAT2 SEMA6C TIGD3 IFIH1 NAAA UTRN TMEM171 LZTS1 PHEX PYGM SMPD3 ANGPTL7 EEIG1 GDF6 SERPINB3 ERAP2 TXLNB FGD3 SLC1A3 RGCC RALGPS1 BDKRB2 SLCO1B3 MMRN2 KCNS3 GSN NOG SLC44A1 OLFML2A NINJ2 KANK2 MARCHF2 WNK4 TAFA5 CASK CLSTN2 ZNRF1 ABCD1 ZNF618 PCDHGA8 ALDH1A2 PCDH10 PAPLN PLAG1 MELK DNAJC25-GNG10 FBXO2 CNKSR3 CCN1 NHLH1 CELSR1 C12orf75 TSPAN33 CHRM3 GPC3 JCAD S1PR3 TRAPPC14 SNCB NLRP2 ELF3 ACP5 PLCG2 NPB BBC3 CCDC154 PKHD1 PGBD5 PI3 JAKMIP3 OBI1 C1S TNC HMOX1 KIT ATP8B3 S100A9 PCDH17 BIRC5 LOC107983987 BCAS3 PLXDC2 C2CD4A TMEM132A CCL2 BMP3 TRIM46 MRLN SAA2 CIAO2B LTBP3 TGFBI DUSP15 SLC12A7 GAST BCAT1 SEMA6A AZU1 EGR3 JUP SYNDIG1 EFR3B RNF24 TYRO3 RAB3IL1 PPP1R14C CCDC170 DNAJC28 PROS1 NDRG4 RIMBP2 PRSS3 AOC3 MRGPRF TLR6 CLEC2D NLGN4Y MYB NANOS1 SAMD9L DIPK1A CAPG CNTNAP3B CD109 AHNAK2 PAK6 RNF157 TNFRSF9 ASPN RASA4 CHI3L1 EXO1 ARHGAP28 EDNRA FAM124A PALM2AKAP2 BEND6 FGF18 CIT GPR87 ADGRG6 LMX1B RHEBL1 NIBAN1 LIFR SLC66A2 CLCNKB ZNF469 FSCN2 CRHBP CDK19 MGAM NME4 EEF1G DEPP1 ADAM28 GPRC5C PDE9A GNGT2 KNDC1 KIAA0513 ST3GAL4 DAB1 EFNB2 DOK7 GSTM1 TP53INP1 MCOLN2 NUSAP1 YPEL4 CA11 PRRT1 CYP2E1 MVP GFAP SLC35F3 GPR137B AOPEP CYP1B1 THSD4 SOWAHA PTGER4 CD248 CASP5 NCF2 CACNA1D SAP30 NCBP2AS2 NXN KCNMA1 ARMC9 KIFC2 NINJ1 GSTM5 HCN1 DOK5 CLDN10 MAPK11 MALL ARHGAP42 ABHD3 MTLN AHRR KIF26B CDK11A CCDC74A RIMS3 PCDHB7 ASPHD1 CNIH2 KNL1 NTAN1 FLACC1 PTCH1 HIF3A FSD1 TMEM169 TAGLN3 DLX4 PREX2 CYP1A1 NDP ANTKMT ECE1 NPIPB6 LRATD1 LRRC15 MCC PANX2 COQ2 THOC6 CTAG2 MTRES1 ROR1 SORL1 CEP55 KCNJ10 CX3CL1 L1CAM PSG5 TNNC1 ST6GAL2 BCL2L11 ST6GALNAC4 MYEOV ICA1 SMAD6 MCM10 INKA1 ERICH2 COL5A3 MEGF10 CPB2 CD274 RHPN2 DHFR HRAS TNFSF10 CDH23 IFITM10 ZNF467 DUSP4 EPCAM SLC7A8 TPPP TMEM213 PRXL2A IQCN GBP2 CNDP1 ANKH RAB17 DERL3 NUDT14 ACADL COL5A1 DUSP8 TMEM176B TRPV1 TMEM35A POU6F2 ZFYVE1 TMEM119 DOP1A DBP EIF4A1 CACNB4 REEP1 RPL17 CDKN2D BAIAP3 SERPINB4 OXER1 KCTD1 GNG4 TLCD4-RWDD3 SPIRE2 CCL3 ARHGEF6 TMEM37 LDHC CRTC1 PRXL2B USP50 PDGFRB FAM227A EYA1 DIPK1B PCDHB14 SLC66A3 DMAC2L AKAP5 ETV1 SBSN SLCO5A1 ESCO2 COL12A1 ZIM2 PNMT NETO1 POPDC3 BAMBI CD83 PSG4 GRTP1 IGFBP1 SLC29A4 MXD4 TMEM59L MAPT RCAN2 FNIP2 FBXL20 TTC39C PRLR PRR4 MEX3B SPACDR RAB11FIP4 CDKN1C SLC18A3 SYCE2 FANCI IFIT3 HBEGF NCOA7 CCN2 NNAT TMEM178B FAP PKMYT1 EPHA2 LCN2 CKMT2 CACNA1A CIMIP2B PRKCH LRRC20 TMEM63C GSDMB MYOC FBLN1 TUBB4A ALDH1L2 SLC30A10 FMN1 CD300LG ABITRAM SPTLC3 DKK4 TMEM158 RDH10 HACD4 DIRAS3 ZNF385A NPIPB2 WDR4 SFRP1 HEY2 LBH UCN2 PLXNA3 PRKCA SNX7 TBX19 TIMELESS GPR35 CDC25B JAK3 IGFBP3 CADPS FNDC5 CALHM2 CSGALNACT1 ASB2 POTEC MACIR SLC17A7 LRRC75A BHLHE40 SPINK2 DSP DNAH7 ATXN1 KCNC1 CLEC3A FBP1 EN2 TANC2 GDF15 POGLUT3 ROBO2 HOMER3 CCDC102B ABCA2 TGFBR3 ZNF534 C9orf153 HES4 TAC3 GASK1A WNT9A CLDN4 CRLF1 CCNG2 NAV2 TCFL5 SLC8A3 IL32 IGFBP2 NPM2 RIMKLA LRTM3 CCN4 EML6 PLK1 COPZ2 PPP1R12B PTP4A1 CCDC68 BCAM UNC5CL EFNA1 SPC24 TCAP ITPR1 SEPTIN8 TDRD6 ARX FAXDC2 EHBP1L1 TMEM114 BMF SAA1 MTG1 TTC34 PCBP3 ST6GALNAC6 TMEM176A CHML TENT5A PGA5 GMPPB FBXO10 HEBP2 SLC16A6 PTGER3 PCSK5 HOPX AKR1B10 AMOTL2 TCF15 LIM2 NTN1 BGN SLC7A5 NDNF HEY1 DDX25 ULBP1 TMPRSS2 CENPI RIPOR3 RIPOR2 ZNF749 STXBP5L MOXD1 STEAP4 TNFAIP2 FZD10 SMN2 DUOX1 PARM1 CD163L1 CHDH PNCK NKAIN1 PDE8B EXPH5 TUBA1A VMO1 ZNF844 SCNN1A FOXO3B PSG9 NBL1 FAM220A MEIS3 CDHR2 SECTM1 ZBTB7C CAPS PCDH18 LCNL1 NFATC4 TPO LDB2 FIBCD1 TMEM187 CEACAM6 PKNOX2 ADGRL2 PENK NLRP10 NFKBID EPHB1 CHST1 CASP4 CYP7B1 APCDD1 PIEZO2 NMNAT2 PELI2 MYH14 FLRT3 PRKD1 SDHA STON1 NKD2 GPX3 RAB15 NPY TMTC2 H2BC26 TCF7 PIK3C3 BMPR2 GRIN2A SLC49A4 NOX5 ALKAL1 ATP5MGL CPT1A POLR2J3 ZFP2 ADCY2 PCSK1N RMI2 NCAM1 MAPK10 C1QL1 TAF7L ABCA10 SEMA4B HBQ1 PDZRN4 GATD3 CCL7 PRRT2 MTCL1 PDE7B PACC1 ABCA13 CDC42BPG DEGS2 SLC5A3 FABP3 PER1 TAFA2 DRD2 PHF24 SCD TMEM151A TMEM178A DPYD PSAT1 IRS1 MARCHF1 HSPA5 GAS7 DOCK11 PDE7A ABCA5 CELSR2 SMPX TMEM229B DMPK RASGRP2 WNT7B FLRT2 MT1F SFXN5 CTHRC1 CADM3 CCDC180 FAM89B ZFYVE28 XRCC2 RIPPLY2 ADSS1 AMDHD2 SCARA3 MISO1 ZNF99 CDCA5 PRKCB DEPDC1B CCDC184 RBIS KCNN4 TPTEP2-CSNK1E AKR1C4 CD101 BICDL1 IL12A VASH1 WDR62 PALMD H1-10 TMT1A SNED1 GBP1 CDT1 SHANK2 NR6A1 SMAD9 WFDC10A IER5L HIVEP1 PAGR1 GPR153 ESAM NOTCH2NLB LXN PHF5A TAFA3 CERS1 BMP1 SYNE2 NDC80 KDR MYBL2 CHRFAM7A KRABD1 CRB2 NRBP2 CAMKK1 SUSD2 PHF13 DDIT4L FAM13C CDH13 CNN2 INA LTBP1 ADGRB2 KCTD4 VMAC TLR1 SH2D3C TK1 SLC7A11 B3GNT7 TRIM7 EHF EEF1A2 ANKRD44 CACNA2D2 FHL1 TMOD1 TBX3 FOXJ1 NRP1 RLN3 AIF1 LUM FABP4 MAPK4 MFSD2A SERINC2 KLF7 TGFB1 DDR1 CDON RFTN2 E2F1 PAQR7 A1BG APOBEC3B LLGL1 KLHDC8A MYLIP PLCD4 RARRES1 STOX1 ABHD12B CLIC3 DYRK1B METTL27 BTBD8 KIAA0319 HRH2 DOP1B HUNK SELE CORO2A DRC7 PLEKHH3 TPPP3 MT1H ZNF367 JAG2 SCART1 RIMS1 SMIM24 FLVCR2 TLE5 KIF4A ICOSLG TXK ELMOD1 SESN1 JPH1 RBAK-RBAKDN LIPT2 LOC102724594 NCKAP5 RUBCNL EGFL7 BCL11B CEBPD FAM25A GATA2 RASSF2 CCL3L1 MMP13 STAC3 DLL4 SIRAL2 SLC35G5 OPLAH SOX8 FOXD1 PPP1R3G SLC6A20 PITX1 REPS2 PIK3R6 GPR68 BMP6 LYPD1 TCF4 ANKRD30B CCDC110 ADH6 SPATA12 NXPH4 MCHR1 TSPAN11 MAF FLT3LG MUC1 SCARA5 HDAC5 C12orf56 SLC40A1 SKA1 RESF1 HPDL HTR2B GABRE TGFB3 BUB1B RGS16 PBK WFDC1 SSX2IP MRC2 RSKR A2M PSMB9 ZNF853 RPA4 LTB TRERF1 ADAMTS7 CEP152 ALX4 RP1 GUCA1A ESPNL KCNK5 GARIN1B FOXN3 LRATD2 METRNL ANKHD1-EIF4EBP3 DNAJC5B GXYLT2 TNS2 LYNX1 FRZB PCLAF COL1A2 VEGFB IL17RB CAPN5 E2F2 ABCA8 BTC CFAP221 ISM2 LEMD1 VSIG10L MLKL DSEL ASF1B ADIRF PPFIA4 PPL SULT1B1 CACHD1 TASOR2 TSKU CYP4X1 FMO5 SGIP1 VGF NECAB1 TRIM47 SPOCK1 FAM111B PINK1 KIF14 GPR146 FNDC11 GPC4 LHFPL4 GAP43 CXCL12 FZD7 CORO7 INHA KCNIP2 HBP1 SLC43A3 PPARGC1A DHRS3 EPHB6 NANS CCL4L2 SORBS1 RERG SLC12A2 SP140 SHFL HS3ST6 PDPR MICOS10 COL18A1 COL6A3 GOLGA8R DLL3 SELPLG TNRC18 KANTR CCDC150 NSG1 LRP3 CNTN2 ENOX1 CEP162 SERTAD4 FBXO32 PGPEP1 ITPKA CACNA1C STMN2 C10orf105 KAT6B KMT5C TMEM130 ZNF695 FAM20C NPAS3 DNAH1 HS3ST3B1 GPER1 PIK3AP1 AQP3 STOX2 TEX15 B3GNT9 TNRC6B TMEM132C SESN3 UAP1L1 GLI1 ZCCHC24 SCN3B AKR1C3 LRRC37B KIF15 BMP8B ORC1 BLM SMOC1 SLC1A2 POMC SH3PXD2B PNRC1 PTGES COL3A1 CD40 POLN MMEL1 KLF12 FGB ADAM11 CBX8 MANF ZNF775 PLPPR5 TINCR MYBPH CABCOCO1 ARMCX5-GPRASP2 TNNT3 FAM131C BRCA1 GLI3 EML1 CDC45 OLFM1 GPRIN1 LHFPL2 NAPSA RGMA FRAT1 CDA ALDH3A1 TIMP2 LST1 RCAN3 ICAM1 C1QTNF3 CFAP45 ZGPAT SHISA2 CENPE COL4A1 S100A4 BOLA2-SMG1P6 EFNB3 TXNDC16 TLCD3A TMEM52 TTC21A RAB42 PTGER2 FPGT-TNNI3K TSPAN14 LMNTD2 CACNA1H LIX1 TCP11L2 TNFAIP6 ANK1 NENF GPC5 JADE2 ABCA6 ARHGDIB IGSF3 DPYSL3 LIMCH1 YPEL1 TOP2A KDM3A MMP24OS PSD SEPTIN6 STX11 CCK TTC9B MAFB EGR2 LRP1 SLC23A3 SLAMF9 POU5F1B NREP MPZL2 TFAP2B TLR2 NINL PRXL2C NUAK1 CBLB PGAP3 MYH7B NRGN CABYR CFAP410 UCP3 GALNT12 C2orf72 SLC2A1 CTSS POLQ TENM1 NCAPG CXCL10 PDLIM3 ACAP3 GPR82 EPGN PAPSS2 TEX29 ATOSA LY75 IFI35 CHI3L2 CHODL KCNJ2 IQCJ RHOBTB1 CPAMD8 CDC42SE1 PLEKHD1 ANO1 ZBTB46 MAP2K6 GPR158 SYT14 HNRNPH1 FAM171A2 IL11 MACROD2 DACT1 ZAR1L NTSR1 MAP1A CCZ1B CYP2S1 ASGR1 TLR3 ANGPTL2 NR2F1 LMBR1L SFN RAD54L CRIP2 RAB24 MUSTN1 ASIC4 CRISPLD2 N4BP2L1 FADS2 CNOT12 RADX RUNDC3A NATD1 CHST2 IFIT1 KIAA0040 MYO7A NEFM RGS20 MAN1A1 SLPI SPON1 HFE GARIN1A CHTF18 FHAD1 NTN5 RAMAC CREBRF MAP3K1 SCN1B FOSL1 ATOH8 OLAH ARSI CHRNA7 PNPLA7 UNC5B NOTCH2NLC HES1 ULK1 NFATC1 SNCA TRIM58 OXCT2 RILP RIPK3 KCNMB4 COL21A1 TMEM100 TYMS CCL20 HTRA1 CALY FRRS1 ALDH1A3 HERPUD1 HLA-DRB1 GSE1 PDK1 KIF24 PTP4A3 LAG3 FZD4 MSS51 BCO2 G0S2 PCDHB13 GPBAR1 ADPRHL1 PLIN5 PCDHB3 C3 ZNF792 GSTO2 NICOL1 YPEL3 ESR1 MYH15 KLRG2 LRRC3 SLC43A2 NOD2 MXRA7 ADRA1D APLN HLF UCN APOL4 P2RX6 MAST3 FAM20A CCND2 TMTC1 SLC22A23 ITGA11 UPK3BL1 ERMP1 PIGZ BHLHE41 SYCE1L ACTA1 ARHGAP21 ARHGAP33 GOLGA7B SHCBP1 CA8 WNT4 SMURF2 PHGDH CBR3 TLCD2 CCNA1 MYH11 C22orf15 PTPRH PCDH19 PIK3C2B ICAM5 OLFML3 PAQR4 RPS6KA5 EVA1A DIPK2A VAT1L SIPA1L2 PITPNM3 GPR160 SLC2A12 B3GALT4 ONECUT2 EPHB3 SRD5A3 KCNG1 MND1 GFRA1 DDX39B BRINP1 MEGF6 CSPG5 DCAF4L1 CHRNE WFDC3 DIO2 HDAC10 PKIB MUC13 ALDH8A1 ADA2 CAV3 SH3GL3 NECTIN1 UBXN10 RAI2 ABCG1 PSD2 CCDC85A SLC27A2
